Paper: PMC8250252 (part 7 of 9)
Gene lists read by software from the paper's tables and supplementary files (Rummagene). Names were converted to human gene symbols, whatever the organism studied; row order is not kept.

Column: PMIC-21-2000279-s005.xlsx-Corrs-Fig2B-2520_elements_included_exclusively_in_Tissue_Organ
Genes (2423): AACS, AADAC, AADAT, AAMDC, AARSD1, ABCA1, ABCA13, ABCA3, ABCA6, ABCA8, ABCB10, ABCC10, ABCC11, ABCC12, ABCC6, ABCG8, ABHD17A, ABHD17B, ABI3, ABLIM3, ACACB, ACADL, ACBD5, ACCS, ACE, ACKR3, ACOT2, ACOT4, ACOT7, ACP1, ACSBG1, ACTA2, ACTB, ACTC1, ACVRL1, ACY3, ADA, ADAMTS4, ADAMTSL4, ADAP1, ADAR, ADCK5, ADCY6, ADCY9, ADD2, ADGRE1, ADGRE2, ADGRE3, ADGRG3, ADGRG5, ADGRL2, ADH1A, ADH1C, ADH4, ADHFE1, ADIPOQ, ADO, ADRA2A, ADSS1, ADSS2, AEBP1, AGFG2, AGMAT, AGPAT5, AGPS, AGTPBP1, AHNAK, AHNAK2, AHR, AHSP, AK1, AK3, AKAP6, AKR1C4, AKR7A3, AKT3, ALAS1, ALB, ALDH18A1, ALDOA, ALG11, ALG14, ALG2, ALKBH3, ALKBH5, ALKBH7, ALOX15, ALOX5, ALOX5AP, AMOTL1, AMPD3, ANAPC16, ANAPC7, ANKIB1, ANKMY2, ANKRD16, ANP32A, ANP32B, AOC1, AP3M2, AP4B1, AP4M1, AP4S1, APBB1IP, APCS, APLNR, APOBEC3B, APOBEC3F, APOBR, APOC1, APOC2, APOL3, APOM, APOOL, ARAF, ARAP3, ARF3, ARFGAP1, ARFGAP2, ARFGAP3, ARFRP1, ARHGAP12, ARHGAP4, ARHGAP42, ARHGAP45, ARHGAP6, ARHGEF12, ARHGEF18, ARID5B, ARIH1, ARL2BP, ARL5A, ARL5B, ARL6IP6, ARL8B, ARLN, ARMCX1, ARMCX2, ARMH3, ARPC3, ARPIN, ARR3, ARSL, ASF1A, ASH1L, ASNS, ASPDH, ASPG, ASPN, ATAD1, ATAD3B, ATF1, ATF2, ATF7, ATF7IP2, ATG12, ATG16L1, ATG2B, ATG4C, ATG5, ATL2, ATOSA, ATP11C, ATP1A2, ATP1B1, ATP2C1, ATP5F1E, ATP5MC1, ATP5MJ, ATP5PF, ATP5PO, ATP6V0A2, ATP6V0D1, ATP6V1B2, ATP7B, ATP8B4, ATXN1L, AUP1, AUTS2, AVEN, B3GNT2, B3GNT9, B4GALT1, B4GALT5, BACC1, BAG5, BAK1, BAZ2A, BBOX1, BCHE, BCKDK, BCL11B, BCL2L13, BCL2L2, BCO2, BDNF, BEND5, BIN2, BIN3, BLNK, BLTP3B, BMP2K, BMP5, BMPER, BMS1, BMX, BNIP2, BOLA1, BORCS5, BORCS8, BPGM, BRD3, BRD7, BRI3BP, BRPF1, BSPRY, BST1, BTF3L4, BTK, BTN3A3, BTNL9, BYSL, C10orf71, C11orf68, C11orf98, C18orf32, C19orf12, C19orf25, C19orf47, C1GALT1, C1QB, C1QBP, C1S, C1orf116, C1orf35, C4orf54, C5AR1, C6orf136, C6orf89, C8A, C8G, C8orf82, C9, CA13, CAB39L, CACNA1C, CACNA2D1, CACNA2D3, CALB1, CALCOCO2, CALCRL, CALHM5, CALM3, CALML5, CAMK2B, CAMK4, CAMKK2, CAMLG, CAPN7, CAPS, CARD11, CARD16, CARD19, CARD9, CARMIL2, CARS2, CASP1, CASP14, CASP7, CASQ1, CASR, CASZ1, CAVIN1, CAVIN2, CBX1, CBX7, CC2D1A, CCDC120, CCDC126, CCDC141, CCDC171, CCDC51, CCDC59, CCDC7, CCDC88B, CCDC91, CCDC9B, CCL5, CCNDBP1, CCNT1, CCS, CCZ1B, CD14, CD163, CD177, CD2, CD247, CD274, CD300A, CD36, CD37, CD3E, CD3G, CD4, CD58, CD69, CD7, CD74, CD79A, CD8A, CD8B, CD93, CDAN1, CDC37, CDC40, CDC42BPB, CDC42EP4, CDC42SE2, CDC50A, CDH16, CDH3, CDH5, CDK11B, CDK14, CDK17, CDK2, CDK2AP1, CDK7, CDKN1B, CDNF, CDS2, CEACAM3, CEACAM8, CEBPD, CEBPE, CEBPZ, CELF1, CELF2, CEMIP, CEMIP2, CENPC, CENPU, CEP131, CEP250, CES1, CES2, CES3, CETP, CFAP20, CFAP418, CFB, CFD, CFDP1, CFHR3, CFL2, CFLAR, CFP, CGAS, CHCHD5, CHCHD7, CHD1L, CHI3L1, CHKB, CHM, CHMP2B, CHMP7, CHPF2, CHST13, CHSY3, CHTOP, CIC, CKMT1A, CLDN5, CLEC12A, CLEC3B, CLEC4D, CLEC4E, CLEC5A, CLGN, CLIC2, CLK1, CLK3, CLK4, CLMN, CLN5, CLNS1A, CLPTM1L, CLUL1, CMAS, CMC2, CMPK1, CMPK2, CMTM5, CMTM7, CMTR1, CMTR2, CNDP1, CNOT11, CNOT3, CNOT4, CNOT7, CNPY3, CNPY4, CNRIP1, CNST, CNTRL, COA6, COBLL1, COG5, COL16A1, COL22A1, COL23A1, COL6A6, COLEC11, COMMD5, COPRS, COPZ1, COPZ2, COQ4, COQ8B, CORO2B, COX11, COX18, COX19, COX20, COX6A1, COX7A1, COX7A2L, COX7B, CPD, CPEB3, CPLANE1, CPN1, CPSF1, CPSF6, CRABP1, CRACD, CRACR2A, CRELD1, CRELD2, CRISP3, CRISPLD2, CRLF3, CRPPA, CRTAP, CRYAA, CRYBB3, CRYM, CSDC2, CSF1R, CSF2RA, CSGALNACT2, CSTA, CSTF1, CSTF3, CTAG1B, CTAGE6, CTNNA3, CTPS1, CTRB2, CTSH, CTSK, CUL4A, CUTC, CUZD1, CWF19L1, CXADR, CXCL13, CXCR1, CXorf38, CYB561D2, CYBC1, CYGB, CYP17A1, CYP1B1, CYP27B1, CYP2B6, CYP2C9, CYP2D6, CYP2E1, CYP4A11, CYP4F11, CYP4F3, CYP4V2, CYP7B1, CYRIB, CYTH3, CYTH4, CYTIP, CZIB, DAB2IP, DAGLB, DAO, DAPK2, DAPP1, DBR1, DCAF1, DCAF6, DCAF7, DCN, DCTN3, DCTN6, DCTPP1, DCUN1D1, DCUN1D5, DDB2, DDR1, DDX10, DDX23, DDX39A, DDX3Y, DDX41, DDX50, DDX54, DDX55, DDX59, DDX60, DEFA1, DENND1C, DENND2A, DENND4A, DENND4C, DERPC, DES, DESI1, DGKH, DHRS11, DHRS9, DHX16, DHX30, DHX32, DHX38, DICER1, DIMT1, DIO1, DIPK2A, DIS3, DKC1, DLG3, DMAC2, DMAP1, DMRT1, DNAH2, DNAJB4, DNAJC10, DNAJC12, DNAJC19, DNAJC25, DNAJC5, DNAJC9, DNASE1L1, DNASE1L3, DNM1L, DNPH1, DOCK10, DOHH, DOK2, DPF2, DPH5, DPT, DPY30, DPYSL3, DRC7, DSC1, DSC2, DSE, DSG1, DST, DTD1, DTNA, DTNB, DTNBP1, DUOX1, DUOXA1, DUS2, DUSP19, DUSP9, DYM, DYNC1LI1, DYNC2LI1, DYNLL1, EBAG9, ECPAS, ECSIT, EDC4, EEF1G, EFCAB7, EFL1, EGFL7, EGLN1, EHBP1L1, EHD4, EIF1B, EIF2B3, EIF2B4, EIF3B, EIF5, EIF5A, EIF5A2, EIF6, EIPR1, ELAC1, ELAVL1, ELAVL2, ELF3, ELN, ELOB, ELOC, EMC1, EMC2, EMC4, EMG1, EMILIN1, EMILIN2, EMP3, ENDOG, ENG, ENGASE, ENPP1, ENPP5, ENPP7, ENTPD1, ENTPD5, ENTR1, EPB41L3, EPB41L4A, EPB41L5, EPB42, EPG5, EPM2A, EPPK1, EPRS1, EPSTI1, ERAL1, ERBIN, ERC1, ERCC1, ERCC4, ERG28, ERGIC3, ERH, ERLEC1, ERO1A, ERP29, ERP44, ESAM, ESS2, ESYT2, ETFRF1, ETV6, EVI2B, EXD2, EXOC3L4, EXOC6, EXOSC10, EXOSC2, EXOSC3, EXOSC5, EXOSC7, EXOSC8, EXOSC9, EXTL2, EXTL3, F11, F12, F13B, F7, F8A1, F9, FAABTP, FAAH2, FABP5, FADS3, FAH, FAM107A, FAM110C, FAM111A, FAM120B, FAM151A, FAM177A1, FAM20A, FAM20B, FAM20C, FAM241B, FAM25G, FAM9B, FAP, FARP1, FAS, FASTKD3, FASTKD4, FASTKD5, FBN2, FBP2, FBXO41, FBXO9, FBXW11, FCAR, FCER1G, FCGR1A, FCGR2A, FCGR2B, FCHO1, FCHO2, FCMR, FCN2, FCN3, FCRL5, FDXR, FEM1B, FER, FERRY3, FGD2, FGD5, FGF1, FGF17, FGF2, FGFR4, FHIT, FHL5, FIBIN, FILIP1L, FKBP15, FKBP4, FKBP5, FLI1, FLNC, FLOT1, FMC1, FMO3, FMO4, FMOD, FN1, FNDC3B, FOSL2, FOXO3, FOXP1, FPR1, FPR2, FRMD4B, FRMD8, FRYL, FRZB, FTSJ1, FTSJ3, FUBP3, FUOM, FUT8, FXYD1, FYB1, FYCO1, FYN, FZD8, G0S2, GABARAP, GABARAPL1, GADD45GIP1, GALK2, GALNS, GALNT12, GALNT16, GALNT2, GALNT4, GALNT7, GAS2L1, GAS7, GATA6, GATB, GATC, GBP4, GBP5, GCSAML, GCSH, GDA, GDAP1, GDAP2, GDF15, GDPGP1, GEMIN4, GEMIN5, GEMIN8, GET1, GFM2, GFPT2, GFUS, GGA1, GGA3, GGACT, GHDC, GID8, GIGYF1, GIMAP1, GIMAP2, GIMAP4, GIMAP5, GIMAP6, GIMAP7, GIMAP8, GINS2, GIT1, GLA, GLOD5, GLRX, GLS2, GLTPD2, GLUD2, GMFG, GNAI2, GNB5, GNL3, GNLY, GNPTG, GOLGA2, GOLGA4, GOLGB1, GOLM2, GOLT1B, GOPC, GP1BB, GPAT3, GPAT4, GPATCH8, GPD1L, GPLD1, GPR108, GPSM3, GPT, GPX1, GPX2, GPX5, GPX7, GRAMD1C, GRAMD2B, GRAP, GRAP2, GRB2, GRID1, GRIPAP1, GRK5, GSR, GSS, GSTCD, GSTO1, GSTP1, GTF2B, GTF2E1, GTF2F2, GTF2H1, GTPBP10, GTPBP6, GUCD1, GUCY1A1, GUCY1A2, GUCY1B1, GULP1, GYPC, GZMB, GZMH, GZMK, GZMM, H1-0, H2AC11, H2AC12, H2AC14, H2AC18, H2AC20, H2AC21, H2AC4, H2AC6, H2AC7, H2AJ, H2AX, H2AZ2, H2BC1, H3-3A, H3C1, H3C14, H4C1, H4C9, HAAO, HABP2, HACD1, HACD2, HAO2, HAPLN1, HAUS8, HBA1, HBB, HBD, HBE1, HBG1, HBS1L, HBZ, HCK, HDAC10, HDAC3, HDAC4, HDLBP, HEATR5A, HEATR5B, HEBP1, HELZ2, HEMK1, HEMK2, HEXD, HEXIM2, HGF, HGFAC, HIGD2A, HIKESHI, HINT2, HIP1, HK3, HLA-DOA, HLA-DOB, HLA-DQA1, HLCS, HMBS, HMCN2, HMGB1, HMGN4, HNRNPD, HNRNPL, HNRNPU, HOMER2, HOMER3, HOOK3, HOPX, HPD, HPGDS, HPS3, HPS6, HRNR, HS3ST1, HSCB, HSD11B1, HSD17B14, HSD17B6, HSPA12A, HSPA14, HSPA1L, HSPA5, HSPA6, HSPB2, HTATSF1, HTRA2, HTRA3, HVCN1, HYCC2, IBTK, IDH3B, IDS, IFI44, IFIT2, IFNAR2, IFNGR1, IFT43, IGF1R, IGF2R, IGFBP3, IGFBP5, IGFLR1, IGSF6, IGSF9, IKZF1, IL13RA1, IL16, IL17RA, IL1R1, IL1R2, IL1RN, IL33R, ILF2, IMMP2L, IMP4, IMPA2, IMPACT, IMPDH1, INA, INF2, ING4, INHBC, INHBE, INPP4A, INPP4B, INPP5K, INSL3, INTS12, INTS3, INTS7, IPCEF1, IQCJ-SCHIP1, IQSEC1, IRAG1, IRAK3, IRAK4, IREB2, IRF2, IRF2BPL, IRF9, IRS1, IRS2, ISCA2, ISCU, ITGA2B, ITGA9, ITGAL, ITGAM, ITGAX, ITGB1BP1, ITGB2, ITGB3, ITGB7, ITIH1, ITIH4, ITPKC, ITPR3, ITSN2, IYD, JAGN1, JAK2, JCHAIN, JMJD6, JUNB, KALRN, KANK1, KANK3, KATNAL2, KBTBD2, KCNAB1, KCNAB2, KCNJ10, KCNQ1, KCTD10, KCTD12, KCTD18, KCTD9, KEAP1, KHDC4, KHDRBS3, KIAA0513, KIAA1191, KIAA1217, KIAA2013, KICS2, KIF13A, KIF19, KIF1B, KIF26B, KLF13, KLHDC10, KLHDC7A, KLHL13, KLHL26, KLHL31, KLHL34, KLHL41, KLKB1, KMT5C, KRR1, KRT16, KRT17, KRT2, KRT79, KRT84, KRT9, KTI12, LACRT, LAMA5, LAMB1, LAMC3, LAMTOR4, LARP7, LAT, LAYN, LBH, LBP, LBR, LCAT, LCK, LCMT1, LCN2, LCP1, LDAF1, LDHD, LDLRAP1, LEF1, LEMD2, LEMD3, LENG9, LETMD1, LGALS9, LGALS9C, LGI3, LIAS, LILRA4, LILRA5, LILRB3, LILRB4, LILRB5, LIMCH1, LIMK2, LIN54, LIN7C, LIPT2, LLGL1, LMBRD1, LMF2, LMNB1, LNPEP, LNPK, LNX1, LOC102723407, LOC102724023, LOC102724971, LONP2, LOXL1, LOXL2, LOXL3, LPA, LPAR1, LPCAT1, LPGAT1, LRG1, LRMDA, LRP10, LRP1B, LRRC17, LRRC32, LRRFIP2, LRRIQ4, LSM1, LSM4, LSM8, LTAP1, LTB4R, LTBP3, LUM, LXN, LY6G6F, LY75, LYAR, LYPLA2, LYRM1, LYRM2, LYRM7, LYRM9, LYSMD2, MACO1, MACROH2A2, MAD2L2, MAFF, MAFG, MAGEA8, MAK16, MALSU1, MAMDC2, MAN1A2, MANBA, MANEA, MAP3K1, MAP3K20, MAP3K5, MAP3K6, MAP4K2, MAP7, MAPK4, MAPKAP1, MAPKAPK3, MAPT, MARCHF7, MARF1, MARVELD2, MAST3, MAZ, MBD3, MCAT, MCFD2, MCM6, MCM7, MCRIP1, MCUR1, MDN1, ME3, MEA1, MECR, MED12, MED21, MED22, MED4, MELTF, MEMO1, MESD, METTL15, METTL16, METTL21A, METTL26, MFAP4, MFSD2B, MGARP, MGME1, MGMT, MIA2, MIA3, MIB2, MICAL2, MICOS10, MICOS13, MIDEAS, MIEF1, MINDY1, MINDY2, MIPEP, MIX23, MKNK1, MLEC, MLKL, MLLT1, MLST8, MLXIPL, MMP14, MMP2, MMP24OS, MMP25, MMP28, MMP9, MOB3C, MOCOS, MOCS1, MOCS2, MOCS3, MON1B, MPHOSPH6, MPHOSPH8, MPIG6B, MPL, MR1, MRC1, MRE11, MRM3, MROH1, MRPL12, MRPL13, MRPL15, MRPL16, MRPL18, MRPL19, MRPL20, MRPL22, MRPL23, MRPL24, MRPL28, MRPL3, MRPL35, MRPL37, MRPL38, MRPL39, MRPL4, MRPL43, MRPL46, MRPL47, MRPL48, MRPL50, MRPL51, MRPL52, MRPL58, MRPS10, MRPS15, MRPS16, MRPS18A, MRPS18B, MRPS22, MRPS23, MRPS25, MRPS27, MRPS30, MRPS31, MRPS33, MRPS7, MRS2, MRTO4, MSL3, MSRB2, MSRB3, MT-ATP6, MT-ATP8, MT-CO2, MT-ND2, MT-ND4, MT-ND5, MTAP, MTARC1, MTCH1, MTFMT, MTG1, MTG2, MTHFD1L, MTHFD2, MTIF2, MTIF3, MTMR11, MTMR14, MTMR2, MTMR6, MTMR9, MTNAP1, MTO1, MTPN, MTREX, MTSS1, MTSS2, MTURN, MTUS2, MUC1, MUC21, MXRA7, MYADM, MYBBP1A, MYCT1, MYG1, MYH1, MYH3, MYH6, MYL1, MYL10, MYL12A, MYL12B, MYL3, MYL4, MYO19, MYOC, MYOM3, MYOT, MYRIP, MZB1, N4BP2L2, NAA15, NAA25, NAA35, NAA40, NAAA, NACC2, NAP1L4, NAPRT, NAT10, NAT14, NAV1, NAXE, NCAPG, NCAPH, NCBP2, NCF1, NCF2, NCK2, NCKIPSD, NCLN, NCOA7, NCOR2, NCS1, NDC1, NDUFA3, NDUFAF2, NDUFAF3, NDUFAF4, NDUFAF7, NDUFB1, NDUFB11, NDUFB2, NDUFC2, NDUFS3, NDUFS4, NDUFS8, NECAB1, NECAP1, NECTIN2, NEDD8, NEDD9, NEFL, NELFA, NELFE, NEMP1, NEURL2, NFAT5, NFATC2, NFATC2IP, NFIA, NFIL3, NFIX, NFKB1, NFU1, NFXL1, NHEJ1, NIBAN2, NIFK, NINJ1, NIPBL, NIPSNAP2, NISCH, NKX2-3, NLE1, NLRC4, NLRP1, NLRX1, NME7, NMRK1, NOAZFP, NOC2L, NOC3L, NOC4L, NOL10, NOL6, NOL9, NOMO2, NOP53, NOP58, NOP9, NOS3, NPPA, NR1H4, NR2C2AP, NR2F6, NR3C1, NR4A1, NRAP, NRBP2, NRDE2, NRIP2, NSL1, NSMCE3, NSUN2, NT5C3B, NTAN1, NUB1, NUDT18, NUDT4B, NUDT5, NUDT6, NUMB, NUMBL, NUP107, NUP155, NUP188, NUP205, NUP37, NUP43, NUP62, NUP88, NUP98, NUPR1, NXF1, OAF, OAS2, OCIAD1, ODR4, OGFOD2, OLFML2A, OMA1, ORAI2, ORM2, ORMDL1, ORMDL2, ORMDL3, OSBPL11, OSBPL5, OSCP1, OTULINL, OVCA2, OXLD1, OXR1, P3H1, P3H2, P4HB, PA2G4, PABPC1L, PABPC3, PABPN1, PACC1, PACSIN2, PACSIN3, PADI4, PAFAH1B3, PAFAH2, PALLD, PALM2AKAP2, PAM, PAM16, PANK2, PANX1, PAPPA, PARG, PARL, PARN, PARP10, PARP16, PARVA, PATJ, PAX5, PAXX, PBRM1, PCDH18, PCID2, PCMTD1, PCSK2, PCSK6, PCYT1A, PDCD11, PDE10A, PDE1C, PDE2A, PDE4D, PDE4DIP, PDE5A, PDHX, PDIA6, PDK2, PDK4, PDPK1, PDSS1, PDXK, PDZD11, PDZD2, PEAK3, PECAM1, PELO, PELP1, PEPD, PEX1, PEX10, PEX7, PF4, PF4V1, PFDN2, PFDN4, PFDN5, PGA4, PGAM2, PGAM4, PGLYRP2, PGM5, PGP, PGS1, PHF1, PHF14, PHF2, PHF6, PHKG1, PHLDB2, PHPT1, PHYHD1, PIGBOS1, PIGN, PIGQ, PIGX, PIH1D1, PIK3C3, PIK3R4, PIKFYVE, PIP4K2B, PIP4P2, PISD, PITPNC1, PITPNM1, PITPNM2, PKHD1L1, PKIA, PKM, PKP2, PLBD1, PLCB4, PLCH1, PLCL2, PLD1, PLD2, PLEC, PLEK, PLEKHA4, PLEKHA6, PLEKHF1, PLEKHG1, PLIN2, PLIN4, PLIN5, PLN, PLRG1, PLSCR3, PLTP, PMFBP1, PML, PNISR, PNKP, PNN, PNPLA4, PNPO, PNPT1, PODN, POGLUT3, POLB, POLD1, POLD4, POLDIP2, POLR1B, POLR1C, POLR2E, POLR2I, POLR2J, POLR3A, POLRMT, POP4, POSTN, POTEF, POU2F1, PPFIA3, PPFIBP1, PPIE, PPIL2, PPIL4, PPIP5K2, PPM1A, PPM1M, PPP1R10, PPP1R12B, PPP1R3E, PPP2CB, PPP2R3A, PPP2R5E, PPP3CC, PPP3R1, PPP4R2, PPP5C, PPWD1, PRADC1, PRAF2, PRAM1, PRDX1, PREB, PRF1, PRG3, PRKAG2, PRKCB, PRKCH, PRKCQ, PRKCSH, PRKG1, PRKN, PRKRA, PRMT3, PRMT9, PROB1, PRODH, PRODH2, PROM2, PROSER2, PRP4K, PRPF31, PRPF38B, PRPF4, PRPF40A, PRPF6, PRR5L, PRRC1, PRRX1, PRX, PSIP1, PSMA2, PSMB4, PSMB6, PSMB7, PSMB8, PSMF1, PSMG2, PSMG4, PSRC1, PSTPIP2, PTBP3, PTCD3, PTEN, PTGIS, PTGS2, PTMS, PTP4A3, PTPA, PTPN1, PTPN12, PTPN4, PTPN7, PTPRCAP, PTPRD, PTPRE, PTPRG, PTRH1, PTX3, PUM1, PURB, PUS1, PUS3, PUS7, PVALB, PWP1, PWP2, PWWP3A, PXDC1, PXK, PYCARD, PYGB, PYHIN1, PYM1, PYROXD1, PZP, QRICH2, QSOX1, QTMAN, QTRT2, RAB11A, RAB18, RAB21, RAB24, RAB26, RAB33B, RAB39A, RAB42, RAB44, RAB5IF, RAB6B, RAB6D, RABAC1, RAD17, RAD21, RAD9A, RAE1, RALB, RALYL, RAMAC, RANBP2, RAP1B, RAP1GAP2, RAPGEF1, RAPGEF6, RARRES2, RARS2, RASA1, RASAL3, RASGRP2, RASGRP4, RASSF2, RBCK1, RBFOX1, RBM12, RBM17, RBM24, RBM26, RBM39, RBM4, RBM42, RBM45, RBMS3, RBMXL1, RBP7, RBPJ, RBPMS, RBPMS2, RCC1, RCN2, RCN3, RCOR3, RCSD1, RDH14, REL, RELB, RETN, RETREG2, RFC1, RFC4, RFLNB, RGCC, RGL2, RGPD3, RGS10, RGS14, RGS18, RGS3, RHAG, RHBDD1, RHCE, RHD, RHEB, RHOB, RHOC, RHOF, RHOT2, RIC1, RIDA, RIMOC1, RINT1, RIOK3, RIOX1, RIOX2, RIPOR1, RMDN3, RMND5A, RNASE3, RNASEH2A, RNASEL, RNF11, RNF115, RNF121, RNF126, RNF13, RNF146, RNF216, RNF31, RNLS, RNPS1, RO60, ROR1, RPEL1, RPF2, RPL22L1, RPL26L1, RPL4, RPP30, RPRD2, RPS12, RPS16, RPS19BP1, RPS20, RPS3, RPSA, RPTOR, RRAD, RRAGD, RRM2B, RRN3, RSBN1L, RSF1, RSRC1, RTF1, RTN4R, RUFY2, RUFY3, RUNX3, RUVBL2, RXRB, S100A1, S100A11, S100A2, S100A6, S100B, SAA2, SAA4, SACK1F, SAMD4A, SAMSN1, SAP30BP, SARM1, SASH1, SASH3, SATB1, SBNO1, SBSN, SCAF11, SCD5, SCFD2, SCO1, SCRIB, SCRN1, SCYL1, SCYL3, SDC2, SDF2, SDS, SEC14L1, SEC14L4, SEC23IP, SEC24B, SECISBP2L, SEH1L, SELENOH, SELENOI, SELENOK, SELENON, SELENOT, SEMA3A, SEMA4A, SEMA4B, SENP3, SENP7, SEPTIN1, SEPTIN4, SEPTIN6, SEPTIN8, SEPTIN9, SERPINA10, SERPINA11, SERPINA3, SERPINA4, SERPINB10, SERPING1, SETD1A, SETD6, SETD7, SETMAR, SF3A1, SF3A3, SF3B4, SF3B6, SFI1, SFRP1, SFT2D1, SFT2D2, SFTPA1, SFXN2, SGCD, SGCG, SGK3, SH2B2, SH2D1A, SH3BGR, SH3BP5L, SH3PXD2B, SHBG, SHE, SHFL, SHROOM1, SIGIRR, SIGLEC1, SIGLEC10, SIGLEC14, SIGLEC5, SIPA1, SIRPA, SIRPB1, SIRT3, SKAP1, SKAP2, SLA2, SLC12A7, SLC13A1, SLC14A1, SLC15A1, SLC15A4, SLC17A2, SLC1A3, SLC20A2, SLC22A11, SLC23A2, SLC25A14, SLC25A16, SLC25A18, SLC25A23, SLC25A28, SLC25A29, SLC26A1, SLC26A7, SLC27A1, SLC27A4, SLC29A1, SLC2A3, SLC30A9, SLC34A3, SLC35A1, SLC35A2, SLC35A4, SLC35C1, SLC35D1, SLC38A2, SLC39A10, SLC39A14, SLC43A2, SLC44A1, SLC44A4, SLC45A1, SLC47A2, SLC4A3, SLC66A2, SLC6A12, SLC6A14, SLC6A19, SLC7A1, SLC7A2, SLC9A9, SLC9D1, SLCO1B1, SLFN11, SLFN5, SLIRP, SLK, SLMAP, SMAD4, SMAP2, SMARCA1, SMARCA2, SMARCAL1, SMARCC2, SMARCD1, SMC1A, SMC2, SMC3, SMC4, SMCHD1, SMCO4, SMG1, SMG5, SMIM12, SMIM19, SMOC2, SMPD1, SMPD3, SMPDL3B, SMS, SMTNL2, SMU1, SNAP25, SNRNP40, SNRNP70, SNRPA1, SNRPB, SNRPD1, SNRPE, SNRPF, SNRPN, SNTA1, SNTB1, SNX10, SNX11, SNX5, SOAT1, SORBS3, SOWAHD, SOX9, SPAG1, SPAG7, SPATA20, SPCS3, SPG21, SPHK2, SPI1, SPN, SPRED1, SPRYD7, SPTAN1, SPTBN4, SPTLC1, SRBD1, SRCIN1, SRP54, SRPRA, SRSF8, SRXN1, SS18, SSB, SSH1, SSRP1, ST14, ST6GAL1, STAP1, STARD13, STC1, STEAP1, STIM1, STING1, STK17B, STK4, STMN2, STRA6, STRAP, STRN4, STX11, STX17, STYX, SUCNR1, SUDS3, SUGCT, SULF1, SULT1B1, SULT1E1, SUMF1, SUMF2, SUMO1, SUPT16H, SVEP1, SYN1, SYN2, SYNC, SYNCRIP, SYNGR1, SYNPO2, SYPL2, SYVN1, TAB1, TACO1, TAF10, TAGLN3, TALDO1, TAMALIN, TANK, TAP1, TAP2, TARS3, TASOR, TASOR2, TASP1, TBC1D2, TBC1D2B, TBCA, TBCK, TBL2, TBX21, TBXAS1, TCAF1, TCAF2, TCAIM, TCAP, TCEAL2, TCEAL5, TCERG1, TCIM, TCL1A, TDRKH, TEAD1, TEFM, TEK, TERF2IP, TEX2, TFB1M, TFE3, TFPI, TFRC, TGM3, THEMIS2, THG1L, THOC1, THOC2, THOC3, THOC7, THYN1, TICAM1, TIFA, TIMM10B, TIMM29, TIMM44, TIMM9, TINAGL1, TIPE2, TIPE3, TJP3, TLE1, TLE5, TLN1, TLN2, TLR1, TLR2, TLR8, TMC4, TMCC2, TMCC3, TMED3, TMED8, TMEM100, TMEM106A, TMEM115, TMEM119, TMEM131, TMEM143, TMEM14C, TMEM165, TMEM167A, TMEM167B, TMEM168, TMEM175, TMEM179B, TMEM208, TMEM209, TMEM222, TMEM25, TMEM259, TMEM263, TMEM41A, TMEM47, TMEM50B, TMEM65, TMEM70, TMEM72, TMEM87A, TMF1, TMOD3, TMSB10, TMTC3, TMUB2, TMX2, TMX3, TNFSF13, TNIP2, TNIP3, TNNT2, TNPO2, TNS2, TOGARAM2, TOLLIP, TOMM5, TOMM6, TOMM70, TOPORS, TOR1A, TOR1AIP1, TOR1B, TPM2, TPM3, TPP2, TPPP, TPPP3, TRABD, TRAF3IP3, TRAF6, TRANK1, TRAPPC10, TRAPPC2, TRAPPC5, TRAPPC6B, TREM1, TREX1, TRIM13, TRIM15, TRIM23, TRIM3, TRIM38, TRIM63, TRIOBP, TRIP13, TRIR, TRMT10C, TRMT2B, TRMT5, TRMU, TRNAU1AP, TRPC6, TRPM4, TRPV4, TSC1, TSNAX, TSPAN1, TSPAN15, TSPAN31, TSPAN33, TSPAN8, TTC28, TTC39A, TTC39B, TTC7B, TTYH2, TUBA4A, TUBB, TUBB1, TUBB4B, TUBB8, TUFT1, TUSC2, TUT4, TUT7, TVP23C, TWF2, TXN, TXNDC11, TXNDC5, TXNL1, TXNL4B, TYMP, TYROBP, TYW5, U2AF1, U2AF2, UBA7, UBAC2, UBAP1, UBASH3B, UBC, UBE2B, UBE2D1, UBE2F, UBE2G1, UBE2G2, UBE2N, UBE2O, UBE2Q2, UBE4A, UBFD1, UBR7, UBXN2B, UBXN4, UCHL1, UEVLD, UFD1, UGGT2, UGT1A6, UGT2B10, UGT2B15, UGT2B17, UHRF2, ULK1, UNC5C, UNC5CL, UNC93B1, UPF2, UQCC2, UQCC6, UQCRFS1, URB2, URM1, UROC1, USP13, USP14, USP19, USP20, USP25, USP34, USP38, USP39, USP4, USP40, USP43, USP6NL, UTP11, UTP15, UTP20, UTP4, UTP6, UTRN, UTS2, UTY, UXS1, VAMP4, VAMP5, VAPA, VARS1, VARS2, VAT1L, VCPIP1, VDR, VILL, VIRMA, VKORC1, VMA21, VMA22, VMAC, VNN1, VPS11, VPS25, VPS52, VRK1, VSIG4, VSTM4, VTI1A, VWA3B, VWF, WARS1, WARS2, WASF2, WASHC3, WDFY2, WDFY3, WDFY4, WDHD1, WDR18, WDR24, WDR3, WDR36, WDR45B, WDR47, WDR55, WDR59, WFS1, WIPF1, WIPF3, WIPI1, WWOX, XAF1, XDH, XIRP1, XPO5, XRN1, XRN2, YIPF4, YJU2, YME1L1, YTHDC2, YWHAH, YY1, ZBTB16, ZBTB20, ZBTB21, ZBTB7B, ZC3H12D, ZC3H7A, ZC3HC1, ZCCHC7, ZDHHC17, ZDHHC2, ZDHHC20, ZFAND2B, ZFP2, ZFP36, ZFP37, ZFR, ZFX, ZFYVE1, ZHX3, ZMYM3, ZMYND11, ZMYND8, ZNF148, ZNF177, ZNF207, ZNF268, ZNF283, ZNF318, ZNF407, ZNF512, ZNF573, ZNF616, ZNF648, ZNF732, ZNG1B, ZSWIM8, ZW10

Column: PMIC-21-2000279-s005.xlsx-Corrs-Fig2B-818_elements_included_exclusively_in_Extracellular
Genes (793): ABCD4, ABHD14A, ABHD17C, ACAD11, ACP3, ACSM2A, ACTA1, ACVR1B, ACVR2B, ADAM19, ADAM33, ADAMTS2, ADAMTSL1, ADAMTSL2, ADAMTSL3, ADGRB3, ADGRE5, ADGRF5, ADGRG2, ADGRL4, ADGRV1, AGAP1, AGRP, AHCYL2, AHSA1, AJAP1, ALDH3B1, ALDH8A1, ALOX12B, ALPI, AMACR, AMIGO2, ANGPT1, ANGPTL1, ANGPTL8, ANKHD1-EIF4EBP3, ANKS4B, ANO7, ANXA8L1, ANXA9, AP1M2, AP3S1, API5, APLP1, APOA5, APOBEC3A_B, AQP7, ARHGAP17, ARL13B, ARSG, ART1, ATE1, ATP11A, ATP12A, ATP1A3, ATP5MK, ATP6V1B1, ATP8B1, ATP9A, ATRNL1, B3GNT8, BAMBI, BBS1, BICDL2, BMP6, BMPR2, BPIFA1, BPIFB2, BTLA, BTN2A1, BTN2A2, C1QTNF4, C1QTNF5, C1orf159, C1orf210, C1orf56, C6orf120, CA11, CACNA2D2, CADM2, CADM3, CAPN6, CASTOR1, CBLN4, CCDC25, CCDC80, CCDC93, CCL14, CCL18, CCL2, CCL25, CCN4, CCNY, CCT3, CCT7, CD163L1, CD209, CD248, CD27, CD2AP, CD300LG, CD320, CD33, CD53, CD6, CDC50B, CDH15, CDH19, CDH22, CDH4, CDHR1, CDHR5, CDIP1, CDON, CDSN, CEACAM7, CEL, CEP104, CFHR4, CHAD, CHGB, CHIT1, CHMP6, CHODL, CHURC1-FNTB, CIAO2A, CILK1, CILP, CILP2, CKMT2, CLDN10, CLDN11, CLDN19, CLDN2, CLEC18A, CLEC18B, CLEC18C, CLIC5, CLPS, CLTRN, CMIP, CNR1, CNTFR, CNTN2, CNTN4, COL11A1, COL17A1, COL4A5, COL7A1, COPS3, COX17, CPA1, CPB1, CPXM1, CRB2, CRB3, CRIM1, CRIPTO, CRLF1, CRNKL1, CRTAC1, CRYBG1, CRYGD, CSNK1A1, CSNK1G2, CSNK1G3, CSPG4, CST2, CST5, CST6, CTNND1, CXCL14, CXCL6, CXCR2, CYB561, CYFIP2, CYP4F2, DARS1, DDR2, DEFB1, DEFB103B, DENR, DGLUCY, DHRS2, DIP2A, DLG1, DLK1, DLL4, DMXL1, DNAH12, DNASE1, DNER, DPEP1, DPEP2, DPH3, DSC3, DYNLRB2, DYNLT3, DYRK2, EBI3, ECM2, EEA1, EFNA4, EFR3A, EGFL6, EGLN2, EIF3CL, EIF3F, ELANE, ELFN1, ELP1, ENDOU, EPHB2, EPHB3, EPHB6, EPS8L1, ERBB4, ERMN, ERV3-1, ESM1, EWSR1, EXOC8, EXT1, F8, F8A2, FABP2, FABP4, FAM135B, FAM171A1, FAM174A, FAM234B, FAM25A, FAM25C, FAM3A, FAM3D, FBLN2, FCER1A, FCRL1, FDCSP, FGD6, FGF9, FKRP, FLRT1, FLRT2, FLT4, FNBP1, FNDC1, FOLR2, FOLR3, FRAS1, FREM1, FREM2, FSTL3, FSTL4, FUT6, FXYD2, FZD4, FZD5, FZD9, GAL3ST1, GALNT11, GALNT18, GALNT6, GARRE1, GAS1, GASK1A, GASK1B, GATD1, GBP6, GDF10, GDF7, GFRA1, GFRA2, GFRA3, GFUS, GGT6, GHR, GHRL, GJB1, GJB2, GJD2, GLB1L, GMDS, GNA14, GNG2, GPM6A, GPR155, GPR180, GPRC5B, GPRC5C, GRB7, GREM2, GRTP1, GSDMA, GSDMD, GSK3A, GSTM4, GUCA2B, H1-2, H2AC8, H2BC12, H2BC15, H2BC17, H2BC18, H2BC26, H2BC3, H2BC5, H2BC7, H2BC9, H3-4, H4C11, HAPLN4, HAVCR2, HBEGF, HEG1, HEPACAM, HEPACAM2, HGSNAT, HID1, HJV, HMCN1, HNRNPUL1, HNRNPUL2, HRAS, HS6ST2, HSPA1A, ICOSLG, IFITM2, IFT54, IFT56, IFT74, IGDCC4, IGK, IGLL1, IGLON5, IGSF21, IGSF8, IGSF9B, IHH, IL10RB, IL11RA, IL15RA, IL17RC, IL18BP, IL18R1, IL1RAPL1, IL21R, IL2RA, IL36G, IL36RN, IL37, IL3RA, IL7R, ILDR1, INPP5E, ISLR2, ISM1, ITGA7, ITGB6, IVL, JCHAIN, JMJD7, KARS1, KCNJ1, KCNK5, KCP, KDELR1, KDELR2, KIAA1549, KIF13B, KIF3B, KIF5C, KIFAP3, KIRREL1, KIRREL2, KIT, KL, KLHL22, KLK1, KLK11, KLK2, KLK3, KLK5, KLRB1, KREMEN1, KRIT1, KRT13, KRT23, KRT24, KRT31, KRT4, KRT74, KRT78, KRT86, KYAT3, L3HYPDH, LAIR2, LCE1B, LCE2A, LCE2B, LCE2C, LCE2D, LCN15, LECT2, LEP, LEPR, LEPROT, LFNG, LGALS2, LGI2, LINGO2, LMLN, LOC102724334, LOC102724652, LOXL4, LRFN3, LRIG1, LRP3, LRRC15, LRRC38, LRRC40, LRRC47, LRRN1, LRRN4CL, LY6D, LY6G6C, LYPD1, LYPD2, LYPD5, LYST, MAB21L4, MACROH2A1, MADCAM1, MAG, MANSC1, MARVELD3, MATN4, MCM3, MDGA1, MEAK7, MEGF10, MEGF6, MEGF9, MELTF, MEP1A, MEPE, MERTK, METRNL, MFRP, MGAT4A, MLPH, MMP3, MMP7, MOB1A, MPDZ, MRAS, MRGPRF, MRPL33, MT1F, MT1G, MTNR1A, MUCL1, MUSTN1, MYD88, MYG1, MYH2, MYO15B, MYO1F, MYO5A, MYO7B, NAALAD2, NAPSA, NBEAL2, NCAN, NCR1, NDNF, NDUFB4, NEBL, NECTIN1, NECTIN2, NECTIN3, NECTIN4, NELL1, NIPAL1, NOL3, NOTCH3, NOTCH4, NPC1L1, NPHS1, NPHS2, NPR1, NPR2, NPY, NRG4, NRXN1, NTM, NTRK2, OCLN, OLFM1, OPCML, OPRK1, OPTN, OSCAR, OXT, PADI1, PADI3, PALM, PAMR1, PAPPA2, PARD6B, PBDC1, PCDHA3, PCDHB1, PCDHB14, PCDHB15, PCDHB4, PCDHB7, PCDHGA6, PCDHGA7, PCDHGB2, PCDHGB7, PCDHGC5, PCTP, PDCD1LG2, PDE3A, PDGFA, PDGFRL, PENK, PGAP6, PGC, PGGHG, PGLYRP1, PHLPP1, PI16, PIK3IP1, PKD2, PKHD1, PKP1, PKP3, PKP4, PLA2R1, PLIN1, PLPP1, PLPPR1, PLSCR4, PLXDC1, PLXNA2, PNOC, POC1B-GALNT4, PODXL2, POF1B, PPIL3, PPP1R21, PPP2R5C, PPP4R1, PPP6R3, PRG2, PRKAA1, PRKCE, PRKD1, PRL, PRND, PROCR, PRPS2, PRR16, PRRT3, PRSS22, PRSS27, PRSS35, PRXL2C, PSAPL1, PSCA, PTGER3, PTH1R, PTPN18, PTPRN, PTPRO, PVRIG, QARS1, RAB11FIP3, RAB22A, RAB25, RAB3B, RABGAP1, RABL6, RBM14-RBM4, RCC2, RECK, REG1B, RELT, RGMB, RHCG, RHOQ, RILPL2, RNF128, RNF150, ROBO4, ROGDI, RPUSD2, RTN4RL1, RTN4RL2, RUNDC3A, RWDD1, RXYLT1, RYK, S100A14, S1PR3, SCARA3, SCG5, SCGB1A1, SCN1B, SCN2B, SCN3B, SCN4A, SCNN1G, SDR9C7, SELENOS, SEMA3B, SEMA4D, SEMA7A, SEMG1, SEMG2, SEPTIN10, SERINC3, SERPINA12, SERPINB12, SETSIP, SEZ6L2, SGCA, SH3YL1, SHC1, SHISA5, SHISA6, SHISA7, SIDT2, SIRT5, SLC11A2, SLC12A1, SLC12A9, SLC13A2, SLC15A2, SLC17A1, SLC17A3, SLC1A1, SLC22A12, SLC22A13, SLC22A2, SLC22A4, SLC22A5, SLC22A8, SLC26A11, SLC26A2, SLC28A1, SLC2A9, SLC34A1, SLC35F2, SLC36A2, SLC39A5, SLC3A1, SLC46A1, SLC47A1, SLC52A3, SLC5A10, SLC5A11, SLC5A2, SLC5A9, SLC6A1, SLC6A13, SLC8A1, SLC8A2, SLIT3, SLURP1, SLURP2, SMIM1, SMIM22, SMIM24, SMO, SMR3B, SNED1, SNX2, SOST, SOSTDC1, SPAG9, SPOCK1, SPOCK2, SPP2, SPRR2A, SPRR2F, SPRR2G, SPTBN2, SRGN, SRPX, SSC4D, ST3GAL1, ST3GAL4, ST3GAL6, STK11, STK24, STK26, STRADB, SULT2B1, SWAP70, SYT7, TAC3, TACSTD2, TAOK2, TAPBPL, TBCE, TENM3, TEX101, TFF2, TFPI2, TG, TGFBR3, TGM4, THSD4, TINAG, TK2, TM2D3, TMEM108, TMEM176A, TMEM178A, TMEM200B, TMEM9B, TMPRSS11A, TMPRSS11B, TMPRSS2, TNFRSF12A, TNFRSF14, TNFRSF21, TNFRSF25, TNFRSF4, TNFSF10, TNFSF13B, TNR, TOGARAM1, TOR2A, TP53I13, TPK1, TPSB2, TRABD2B, TRHDE, TRIM14, TRPV5, TSKU, TSPAN13, TSPAN18, TSPAN4, TUBA3E, TWSG1, TXNDC16, UACA, UBE2I, UBE3A, UBE4B, UBTD1, UGT2A3, ULBP2, ULBP3, ULK3, UMOD, UNC119B, UNC5B, UNC5D, UPK1A, UPK1B, UPK2, UPK3A, UQCC4, USP24, VAMP2, VAV3, VCP, VEGFC, VIPR1, VMO1, VPS18, VPS37D, VPS50, VTCN1, WAS, WASHC1, WASHC2C, WDFY1, WFDC1, WFIKKN2, XYLT1, XYLT2, YKT6, ZDHHC1, ZFPL1, ZG16, ZG16B
